Paper: PMC3182762
Gene lists read by software from the paper's tables and supplementary files (Rummagene). Names were converted to human gene symbols, whatever the organism studied; row order is not kept.

Column: IJI2011-170352.nxml--TLRs
Genes (5): TLR3, TLR9, TRIM69, TLR7, TLR4
